Source: Rummagene, which extracts columns of genes from supplementary tables. Genes are given as human symbols even where the study used another organism, and not in the table's order.

Genes (8): ALDH3A2, AURKA, BID, EPAS1, EZH2, PLA2G6, PRKAA2, SCP2
Column: Table2.xlsx-Sheet1-Supplementary_Table_2_Primer_sequences_of_related_genes; Table1.xls-Sheet1-Supplementary_Table_1_Sequences_of_siRNAs_of_related_genes

Paper: PMC12014568
